Source: Rummagene, which extracts columns of genes from supplementary tables. Genes are given as human symbols even where the study used another organism, and not in the table's order.

Genes (932): DAW1 DUSP26 ANTXR2 TAGLN3 MAMDC2 MEX3D CD68 BAHCC1 JAK1 RSKR PDP1 PFDN6 UACA DPYSL3 TIPARP MYBL1 HIVEP1 SRCAP LMNB1 TNS3 SPINK13 COL8A1 CKAP2L MREG SMC4 SPAG4 BAG3 MAPRE2 S100P ENC1 ECI2 AQP3 CRYGS DDIT4 G0S2 RASGRF1 ZNF367 TENT5B KIAA0319L NABP1 TOM1L2 STEAP2 CYP24A1 TYRO3 UGCG MALT1 MAP2K6 HEG1 CLMB CCDC126 DOCK4 POLQ SAMD9 BMS1 EBLN2 SMYD4 CTNNB1 RERE FKBP10 DACT3 IRS2 PNMT ANKFY1 TLR4 CSRNP1 MPP4 CRYGC SGO2 TMSB4X TBC1D4 RNF34 TNIP1 CCRL2 SPNS2 COL1A1 FRMD6 PRICKLE1 MFNG SP100 EYA4 USP53 CPA4 MT2A IER3 RAD50 PDHX GOLGA4 SDK1 PDLIM1 LRRCC1 GEN1 SDCCAG8 GCOM1 PDE2A NTN1 HSP90AA1 MTHFR ZNF519 AMOTL1 SOCS3 CLCF1 SPRY2 UBAP1L SEC24D KLF2 ARHGAP18 OGA DST POLM FMN1 PRICKLE2 LRATD1 PDAP1 ARHGAP9 TOB1 FBXL17 ABCC3 ANKRD1 KLC3 GNAS ARHGEF28 TUBA3D RCSD1 RAB43 NEXN FRK SLC35E4 SPOCD1 TRIM7 TAS2R10 KRT86 ARL4C KRT34 SHISA3 FRG2 EXT1 JMJD1C RIF1 EDN1 SLC4A4 WDR25 LRRC15 JPH2 CD274 SAA2 LETM2 NR3C2 KRT7 KLHL5 CXCL2 ADTRP KCTD3 BMPR2 RPL23 ESF1 SOCS1 HTRA3 CHML ZMYND8 DYNC1I1 HNRNPA0 EXOC3L2 CAND1 PLXNA2 LGALS9C MESP1 DBF4B ZNF114 FJX1 SLC4A7 ARHGEF10 LTB MT1E CACNG7 RASSF2 EDN2 SLC16A9 UBA7 GPR157 TRIM52 TBC1D2 CCDC88A HELB UBD ARHGAP35 ABLIM2 CARD16 BCL2L1 NAV2 TNS1 CASP8 SERPINI1 SATB2 BIRC3 SH3TC2 CCDC107 SAMSN1 INHBB NEBL FCRLA SLC16A14 SLC16A5 PHLPP1 ARL14 NPHP3 PPP1R3B MITF ADAMTS6 RHOJ D2HGDH F2RL1 MED18 VAC14 GPR68 CBLB ATP1A4 NT5E IL7R F3 FGD4 ESM1 RNF19B HRH1 ITGA2 ITGAV FOSB PANK2 ABLIM3 RNF152 L3MBTL1 SLC16A3 ERCC4 BCAR1 RAB7B COL6A1 SNCAIP DENND3 BEAN1 GBP3 DNAJC6 SYNJ2 PCDHA11 EMD CASP3 IL16 CCDC80 CYRIA MMACHC NFKB2 MMP3 AKAP9 SLC7A7 CARD10 ATP1A3 STON1 GOLGA6L1 DMBT1 TPRA1 TOX FAM111B TSGA10 VSTM2L MT1M FLNB SHISA2 PDE4DIP BEST3 SLCO4A1 MT1B PHF20L1 KLF9 NAV3 FIG4 RPS6KA1 HAS3 PRR14L FHOD1 CNN2 FKBP5 SNTB1 SOX9 PDGFRB ADGRA2 CDK6 ST6GALNAC5 DPYSL2 PTPN22 GABARAPL1 MST1R KALRN FZD5 PLXNA1 LTN1 CDYL2 KAZALD1 HS6ST1 GLB1L CCDC71 DENND2B APOL6 FAXC MFAP2 ROR1 TFCP2L1 EEPD1 ARHGAP29 DNAH11 GPR162 DGCR8 SYTL1 MYL9 SLC46A3 RGS7 ANKRD36B KRT33B UBQLN1 COA1 BCL3 HMBOX1 TFPI2 IL21R FGF18 EFR3B MED17 SENP3 CST6 FHOD3 SMPDL3A MMP9 NT5DC3 SPOCK1 SSTR2 FRAS1 APBB1IP SYNRG EFNA4 GSR TAF5L ATP1A1 SH2D1B FILIP1 TINAGL1 LY96 VXN STK4 PTPRJ HS3ST3B1 PTCH1 TNIP2 ICOSLG CD163 RGMB HHIPL2 HNRNPCL1 TMEM92 SLC19A2 TNS4 IL1B SAPCD1 THBS1 MEGF6 LOX GLI2 BHLHE41 PCDH17 NGLY1 EFHD1 CREB3L2 RELB AFF4 LAMC1 KRT15 CCDC150 FAM24B RAB27B LHX6 KIAA1755 KRTAP4-8 PLCXD1 LMO4 RBBP6 LPAR1 ADAMTS9 GAS2L1 DKK3 ZNF429 GOLGA3 LPIN1 CABIN1 LGALSL ADRB2 ATM HIC1 CCDC57 TM4SF1 SYT12 KRT17 SERTAD4 PLEKHA7 NF2 ADAMTSL1 FRS2 KIAA0513 FAM110B SIM2 PAQR7 ADAM12 NR4A1 CEP290 MGA LIMD2 KIDINS220 RPL27A SYNM IL22RA1 MMP1 PDE1C CENPE CEBPD SHROOM2 SCG5 OXTR ANKRD22 RGCC GAREM1 WDR35 GIGYF2 PRPS1 EVI2A AFAP1 EIF5A2 HSD11B2 KCTD4 RIMBP2 SIPA1L2 ARHGAP27 LRCH3 TGFB2 APOL3 SMIM3 BUB3 LGR4 VHL NAMPT OLFML2A CPED1 AOX1 PHLDB2 LYPD1 GINS4 LBH HBEGF C4BPB PAICS PDE4C SETD5 TNFRSF11B RNF125 LRP4 RGS16 MT1G UNC5B SAA1 VIPR1 DUSP1 CAVIN2 KCNRG UBXN2A AP1S1 KLHDC8B TEAD3 LAMB3 CLIC6 CCDC74B GNL3L SLC37A2 SPSB1 MT1A PRKCE ATP6V0A4 MACF1 AKAP8L CLIP2 BOD1L1 CMIP XKRX FAM107B TRA2A VEPH1 COL17A1 ZCCHC2 ATP8A2 LIMCH1 ZNF438 ORM1 FOXQ1 CALB2 COL13A1 DLK2 HIVEP3 METTL21A SERPINA1 PTGER4 CHIC2 TENT5A KCNJ15 TBC1D2B PIP5K1A EFNB1 PEAR1 ARHGAP22 PTX3 MT1H GJB2 TNFRSF11A FYRD1 COXFA4L3 BPNT1 DLX4 SEC14L2 TNFRSF10B TRIM34 NPFF GFPT1 PDE4B EGR2 RTN4RL1 PMP22 HES2 BICD1 CPPED1 PAG1 NRP1 ID2 ZNF347 MCTP2 KIF20B MLPH KRT80 TACSTD2 GPC4 EEIG2 HMGCS1 EXOC5 CAV3 PHLDA1 NEDD4L CNIH3 UBALD2 SLCO2A1 PTHLH MMP14 ABHD12 IMPDH1 ANXA2 BCL2A1 ANKK1 CA2 NPPB EREG MPP1 RNF149 MALL ZDHHC9 ANKRD26 ILDR1 RIMS2 SMCO4 ELL2 FLRT3 KCNMB4 RAP1GDS1 SNRK WNT5A GM2A PTPRG RGS4 RASGRP1 ABL2 UBXN7 KLF7 TRNP1 PDZD2 CALCR BMP1 ENTPD3 NOC2L GGT6 ASPNAT NEK10 CDKL1 ZNF618 IGFBP3 TFAP2C STRIP2 ZNF563 PPM1H MT-CO1 KMT2A TACC2 PTPRR SAMD5 DTNBP1 GRPR CCDC85A TNFRSF10C TAX1BP3 RPS6KA2 CFAP251 ADGRG1 PDE7A CRACD RIN2 TMT1B PDLIM4 ATP8B1 PER1 YPEL2 EMP1 FOXA1 P4HA3 VLDLR CAT FLVCR2 KIF26B HOXB5 RASD1 TMC8 PLK2 PLAT PUS7L DNAH5 ITPKC SGK1 RPAIN NIPAL3 PLCH1 MAMLD1 RAB3B KLF15 PCSK5 CXCL8 SMURF2 IGFBP1 GAB3 MAST4 FGF5 ZBTB20 NR2F2 NOCT CXCR4 HNRNPDL PRLR NFKBIE RCAN1 PXYLP1 KIF13B GPR39 PDZD7 STYK1 ICAM1 PPM1J TRAF1 CYP1A1 POFUT1 MINDY1 PLD5 PIP5K1C LAMA2 MAP9 TPMT ZNF207 CCDC9B EZR LRRC20 COL5A1 PIK3R3 UAP1 IRS1 NHSL1 ITPKA LIF JUN ODC1 ZFP36L1 ERRFI1 SOX13 PAX8 SQOR HAS2 BIK EVI2B CTDSPL CTSC WNT11 SEMA3E EGLN3 RGS20 CASP1 KIAA1217 FASN LFNG NLRP3 LUC7L3 TTC9 FABP3 HEY1 CMTM3 NPR3 RASSF5 DAGLA GTF2F2 MCTS1 ST3GAL1 TSC22D1 RHOU CRADD METTL3 AMY2B BCAN COL9A3 ZFYVE28 DCBLD2 AARSD1 PTPRE UNC5CL ARF1 PXN TGM2 FOXC1 PSTPIP2 ZFP36 GOLGB1 CEMIP PHYKPL TMCC3 IL1A ZNF189 CENPF AHR DIPK1A ANXA6 EEF1D SLC22A5 SERPINB2 AMIGO2 CAPN1 DUSP6 EPOR FOXO1 ADRA1B ANKRD13A MYEOV PAMR1 IL3RA THEMIS2 SNN TMEM154 RBM24 RBM14 SYNE3 SOCS2 PROSER3 SCARF1 HNRNPA3 S1PR1 DEFB103B KIF24 KRTAP2-4 TRIM47 DNAJC30 KCTD12 KLHL22 KYNU RASSF8 CDKN1A CASP4 C6orf141 BMAL2 PIM2 IL6 CLIC5 EPM2AIP1 TAGLN CABLES1 DDO CSF2 DHRS3 JADE2 XYLT2 HES1 CHMP4B CD63 LAMA5 IL1RAPL1 COG2 ADAMTS1 INHBA ARID5B CDC14A DAPK1 TXNRD1 KDM4A AGMAT CYTH2 MARCHF4 PPME1 CXCL3 CMTM7 PPP1R15A SRGAP1 ETS1 CATSPER1 IL11 AHNAK TBC1D10A TRIOBP ARRDC4 BTNL2 PPP2R5C STEAP1 ARHGAP26 TTC39A FZD4 PITPNC1 DLST SH3RF3 TMEM120B LAMA1 HS3ST1 B3GNT5 VAMP1 TFDP2 A4GALT GCLC NPEPPS MTERF1 HEXB ZNG1E SPPL3 SMPD3 MLKL CLASRP TRIP11 MINDY2 CASP5 COL4A6 B4GALT6 F2RL2 BAIAP2 RND3 MAP2K3 ZIC2 OSR2 EPAS1 EPB41L4B BMPER PFKFB3 JAG1 SMARCC1 TLR2 CTHRC1 DACH1 ZDHHC14 MSMO1 TGIF1 SLC60A2 ANKRD12 ST8SIA4 XIRP2 PKP2 PDK4 CEP162 ODAPH CGN STXBP6 CCR3 HIP1R ITPRIPL2 GHR CXCL1 RFESD FZD2 MZT2B TSC22D3 ZNF624 CLDN1 GLIS3 BATF2 GGT7 C11orf96 SEMA3A FOSL1 CRYBG2 CYP1B1 AREG PIR SLC22A23 SEC31B HDAC9 IER2 HFE BLID C6orf132 C8orf34 SCML1 MT1X BRCA2 BCL6 MAP1LC3B LOXL4 CCBE1 CDKN1C TMC6 PWWP3B LOXL3 FNDC5 IL6R ARSG PITX2 BRCC3 RAX2 SLITRK5 PLEKHA6 SIAH2 FRMD4A PIP5K1B KLRC1 PRKAR2A DKK1 F11R NEK11
Column: pone.0045993.s010.xls-Microarray_data-Unnamed_2; pone.0045993.s011.xls-Gene_Annotations-Unnamed_1
Caption: expression levels corresponding to hormonal condition and PR isoform expression is provided in Supplementary **Table S3**  Results of microarray analyses. List of 999 PR isoform-dependent differentially regulated genes along with the transcriptional fold changes (FC) and p-values obtained by combined dye swap microarray analysis of iPRAB cell line.(XLS)  Click here for additional data file

Genes (11): SRGAP1 GSR LMNB1 CTNNB1 ARF1 MTERF1 PANK2 GFPT1 BMAL2 STK4 PHYKPL
Column: pone.0045993.s012.xls-PANTHER_pathways-Unnamed_65
Caption: complete gene ontology classification obtained from IPA and PANTHER systems are given in Supplementary **Table S5**  Functional analyses of microarray data. The MS Excel workbook includes statistical results for the impacted biological processes (categories), functions and canonical pathways and the corresponding lists of PR isoform-regulated genes obtained through IPA knowledge database as compared to the whole human genome. In addition, PANTHER system was used to analyze the differential contribution of PR isoforms in the functions regulated by the whole PR target genes population.(XLS)  Click here for additional data file

Genes (171): LMNB1 IMPDH1 SQOR PIP5K1B SLC22A5 ARID5B HS6ST1 AREG IER2 EMP1 MMP1 NPFF RPS6KA1 LHX6 NR4A1 CDKN1C PRLR CDC14A JADE2 CENPF AQP3 CCRL2 PIM2 ELL2 SLC7A7 PHLDA1 KIAA0513 COL6A1 CALCR PNMT CYP1B1 KRT15 DDIT4 SMPDL3A KYNU LGALSL ENC1 COL8A1 PLK2 ADGRG1 TNFRSF10B GABARAPL1 LRP4 ZNF189 SRCAP CLDN1 ATP1A1 PDLIM1 BCL6 TACC2 EPAS1 TIPARP SLC16A5 KMT2A F3 TSC22D3 PAICS KLF9 PTPRR MST1R ZFP36L1 MAP2K3 RAB27B TAGLN SEC14L2 ZFP36 CAVIN2 MYL9 ICAM1 FASN STON1 TNIP2 IRS1 HIVEP1 FZD2 SYNE3 EDN1 THBS1 DENND2B KRT17 TLR4 DOCK4 CREB3L2 POFUT1 SERPINA1 MITF EPB41L4B AMIGO2 PPP1R15A MT1B NEDD4L HSD11B2 MT1E S100P FOXC1 EFHD1 MT1X MT2A PIR CA2 DUSP1 DUSP6 CXCL8 PER1 PFKFB3 F2RL1 MT1H RELB TAX1BP3 LPIN1 G0S2 PKP2 FGF18 ITPKA RASSF2 SOX13 ABLIM3 CSF2 FOSL1 NAV3 ID2 ADAMTS1 IER3 MT1A MT1G RGS4 FZD5 CEBPD HS3ST3B1 TAF5L OXTR PPM1H JUN RHOU CDKN1A UGCG SIAH2 BIRC3 VIPR1 TBC1D2 SEC24D PDK4 BAIAP2 FKBP5 MMP14 RPS6KA2 BCL3 LMO4 DPYSL2 NT5E NPEPPS PLEKHA6 PIK3R3 INHBB TNIP1 ATP8B1 BAG3 TFAP2C FOXA1 LRRC15 AHNAK PTHLH ODC1 CBLB TOM1L2 HES1 GHR AOX1 SOX9 ANXA6 DST
Column: pone.0045993.s009.xls-published-Unnamed_1
Caption: at least once reported to be regulated by PR and are listed in Supplementary **Table S2**  Comparison with previous microarray data. List of 172 genes regulated in iPRAB cell line that have been at least once reported as PR targets.(XLS)  Click here for additional data file

Paper: PMC3454371
